Paper: PMC6105577
Source: Rummagene, which extracts columns of genes from supplementary tables. Genes are given as human symbols even where the study used another organism, and not in the table's order.

Column: 41598_2018_Article_30624.nxml--Gene_Symbol
Caption: microarray analysis, we chose 10 differently expressed mRNA transcripts for validation by qRT-PCR, namely, RPS**3**  The mRNA expression levels in OCD patients and healthy controls by qRT-PCRRPS7RPS3ARPL34RPS24RPL23RPL41RPL7RPL26ZNF721COMMD6
Genes (10): RPL41 COMMD6 ZNF721 RPS24 RPL34 RPL7 RPL23 RPS7 RPS3A RPL26
